Paper: PMC13276382
Gene lists read by software from the paper's tables and supplementary files (Rummagene). Names were converted to human gene symbols, whatever the organism studied; row order is not kept.

Column: 42003_2026_10095_MOESM3_ESM.xlsx-Supplementary_data_1A-Supplementary_Data_1A_Marker_genes_of_vascular_endothelial_cells
Genes (1043): THSD7A, HLA-DRA, ROBO4, CFD, CAVIN1, CRYAB, RBP7, ACTN4, ELK3, MPZL2, MAP3K20, NOSTRIN, SERPINB11, HEG1, RAMP1, MRPL33, TUBA1B, PIM3, S1PR1, FAM107A, IFITM2, SYNE2, ALDH1A1, ICAM4, HSPB6, BTG2, PLCG2, CD151, JUN, SVIP, HSPD1, CTNNB1, SNX2, NES, FAM177A1, EPAS1, VWA1, RACK1, LGMN, SEMA3F, NID1, A2M, CANX, CP, PFKFB3, CD14, ARL4A, PI16, SERPINE2, CRTAC1, FAM43A, RNASE1, S100A16, TXNDC5, H3-3A, RALA, STMN1, BMX, RAB13, GYPC, C1orf54, SLC44A1, UBB, FBLN1, PCBP2, ABI3BP, FLRT2, ANGPTL2, EXOC3L2, ASPN, NEDD9, CITED2, H3-3B, SH3BGRL, DNAJA1, RDX, CCDC3, SRSF7, ADAMTS9, LAMC1, MYLK, LOX, CCL22, IER5, ADAMTS7, LTBP4, SPINT2, CTSH, LUM, PLXNA4, COL14A1, RBP1, LDB2, KCTD12, ZFP36L1, FN1, EMP3, NICOL1, VAMP5, NEXN, N4BP3, LYPD2, H2AX, MT1A, NFKBIZ, COLGALT1, KCNT2, PLTP, TSPO, CCDC80, COL4A2, HMCN1, DUSP6, CTSZ, ICAM1, ASXL1, SLPI, ADCY4, IFI6, TUBB4B, WFS1, TIMP2, RASA4, GJD3, FBLIM1, RASGRP3, INSIG2, PPP1R14A, CARD16, C7, ADM, GADD45B, PLOD1, TMX4, PDGFD, ID4, ADIRF, SOS1, DKK2, FOSL1, SGCE, POMP, MCF2L, PALLD, COL8A1, METRNL, ACKR3, PHLDA1, UACA, CYCS, XAF1, PLXND1, SLC25A5, INMT, CELF2, PLVAP, AMD1, TMEM88, REL, TUBA1A, ITGB1, CHST15, LGALS1, GABRD, RUNX1T1, GADD45A, LY6H, BCAP29, LDHA, MEDAG, VCAM1, IFI27L2, FLT1, HLA-DRB1, AHNAK, JMJD1C, PRMT1, MMP21, LMNA, NRN1, LIMS2, PPP1R10, ZFP36, SELENOP, CYB5R3, SOD2, EHD4, PDCD4, SELENOM, EGFL7, F5, HOMER3, TPPP3, GFOD1, LGALS3, EXT1, ADAMTS5, PCDH12, SSUH2, CTSC, SPTAN1, ETS1, ATP5MC3, SWAP70, CLIC1, FOXC1, PTMA, THBS1, ALPL, RAC1, PSMB9, PDLIM1, ARHGEF7, DEPP1, CA2, MSX1, ODC1, MYO1E, PTTG1IP, ECRG4, UNC5B, LHFPL6, PTMS, GIMAP7, NDST1, NACA, RGS16, HLA-DPA1, WWTR1, IDS, MTUS1, LSM7, ARL15, CD55, NIBAN1, CBR3, SPTBN1, CLU, B2M, COXFA4, CCL2, ZC3HAV1, CCNL1, CD83, TAF7, TIPARP, CAV2, PECAM1, MCL1, LAMB1, UBE2D3, SNCG, MARCKS, CLIC4, BCL6B, CCDC50, HSPA1B, TXN, PLP2, DDIT3, TSHZ2, FBXO10, CLIC3, IGFBP2, SYNPO2, S100A10, SAT1, UPP1, CEBPB, CCL21, NHERF2, AKAP12, NUDT4, TUSC3, PRCP, WSB1, HSPA1A, SSR4, YBX3, MMP2, ADH1B, RNASEK, NAMPT, PODXL, DDX51, OGN, CCPG1, CTNNBIP1, CTSL, IGFBP6, ISYNA1, SLCO2A1, CXCL8, SRSF2, TP53I11, FGF18, AQP1, INSIG1, OMD, AFDN, CAVIN3, EDNRB, FKBP1A, GMDS, EIF4A3, GAPDH, HTRA1, IL33, DDX21, DOCK6, SULF1, NR4A1, GUCY1A1, KCNJ2, TFF3, DOCK4, RHOC, CLEC14A, EVI2B, OAZ1, SLC6A6, SCX, ARL5B, LTC4S, SELP, BIRC3, FCN3, KLF10, ACTB, MAF, ELOB, CYTL1, VWF, CHCHD10, GDF7, PAPSS1, TFPI2, VIM, PDE3A, ADGRF5, GPM6A, VSIR, COXFA4L2, ATP2B4, SOCS3, ASAH1, HEXIM1, TAGLN, APOLD1, ZFP36L2, FOS, IL32, PCDH17, MYO1B, BMP4, THBD, YWHAH, ECE1, RBKS, FRZB, PXDC1, CD36, MAP4, RGCC, TIMP4, CALM2, GRB10, TIPE1, ARGLU1, TIE1, SLC38A2, MGLL, GASK1B, MYH11, ANGPT2, DNAJB12, C11orf96, GLUL, FILIP1, HNRNPA2B1, COX17, CD81, CCN2, LDLR, SAP18, CXCL11, ARHGDIB, IGFBP3, INSR, MAP3K8, SPP1, HMGB1, MYH9, CEMIP2, KDR, NUPR1, GNAI2, MT1M, CEBPD, DLC1, LXN, CFH, CXCL1, SYNJ2, GJA4, MT2A, EFNB2, CDC42BPA, COL4A1, PTGIS, GABARAPL2, LBH, HSPE1, CYBRD1, LRRC32, DNAJB1, SLC14A1, ANXA3, CD200, GAS6, GTF2B, MEF2C, PREX1, WARS1, DUSP1, MAP4K4, FMOD, SLC25A51, CPAMD8, LRP1, RSPO3, CSGALNACT1, SLC38A1, CRTAP, EIF2B2, GADD45G, MYL12B, HMOX1, SORBS2, ITM2A, SOX17, APLP2, FTL, SELENOW, CD320, ADAMTS4, PLPP1, HERPUD1, MGST2, MMRN2, PCMTD1, BCL3, LPAR6, ACE, SMAD6, GUK1, RSRP1, CNKSR3, HES1, FABP4, APLNR, MAST4, HBEGF, UBC, CYSTM1, NR2F1, PGF, EFNB1, IGFBP5, PODXL2, SERPING1, ARPC2, STOM, OLFM1, GABARAP, PPP1R15A, FSTL1, MYH10, DST, DUSP5, LAMA4, HSPA8, PROCR, PEBP1, CD74, EFNA1, IFT25, ARHGAP29, S100A6, HEY1, HSPB1, MGST3, SYNPO, GNG2, RNF19A, CLIC5, STC1, HSD17B12, CXCR4, LEPR, C1S, MYC, ITGA6, JAG1, EMCN, DUSP23, RRAS, ASRGL1, DKK3, ST6GAL1, RARRES2, MECOM, SEMA6B, CXCL12, FSCN1, BNIP3L, S100A4, COX7A1, RRAD, FAM107B, PDK4, EEF1A1, CTNNAL1, MCAM, C12orf57, SELL, CAV1, KLK10, TSPAN12, HLA-DQA1, NID2, PSAP, P3H2, HES4, THBS2, IFI16, XBP1, ACKR1, TRIB1, SDCBP, SNAI1, OCIAD2, TBC1D1, FBLN2, TBCA, SPARC, ACTG1, SH3BP5, ASS1, TPT1, COL12A1, MEIS2, BHLHE40, EGR2, CD46, EFCAB14, NPC2, LGALS13, LTBP2, TIFA, FXYD6, TMEM98, SERPINF1, CKB, HSPH1, CRIP2, PTPRB, PABPC1, CYYR1, PTGS2, SNX3, DDIT4, PREX2, PPP1CB, C2CD4B, MMRN1, PLLP, MAT2A, SOX7, B3GNT5, SLC4A7, CCND1, TMEM178A, AKR1B1, S100A11, PIM1, ATP1B3, HNRNPA1, PDGFB, YPEL2, ESAM, LGALS12, ST8SIA6, KLF6, NRP2, TSPAN15, SERTAD1, NDRG1, TXNIP, FUS, FABP5, RBM8A, TM4SF18, CPE, HSP90AA1, AAMDC, CSRP1, MRPL17, TMSB4X, DUSP11, PPDPF, TAGLN2, DYSF, LRRFIP1, JAM2, IGFBP7, FGF2, DNAJB11, TENT5A, BTG1, NUCB2, PTPRJ, MEF2A, PNRC1, NR4A2, MIF, FGL2, FMNL3, ITSN2, ITM2B, DLL4, SQSTM1, DDX3X, EIF1, CFL1, PLXNA2, LMOD1, ATP5MC2, TGFBR3, ELN, ICAM2, ADAMTS1, KANK3, SKIL, FTH1, ITGA1, IER3, BRD2, CDC42EP5, PALMD, SMAD1, RNASE11, LTBP3, SOX18, SNRPB, MACF1, UTRN, MT1E, SFPQ, CDC42EP3, TCF4, SPRY4, CLDN5, TNFAIP3, COL3A1, RNF144B, HLA-DQB1, PIK3C2B, CDA, CRYBG3, CFAP36, MDK, SEC14L1, VASH1, SELE, COL15A1, JUP, CTHRC1, VCAN, NAA38, ADAM15, ITGA11, RHOA, COL1A2, MYL9, PALM, CCN1, MT1X, ABHD2, TIMP1, FAM167B, C1R, ARL6IP5, SPRY1, CDKN1A, SERPINB1, FOSB, PLAT, DCN, ALDH2, ATP6V0E1, MAP1LC3B, COL18A1, EEF2, CRIP1, APP, GALNT1, CD109, TNS1, NFIA, PXDN, ISCU, SGK1, ARHGAP18, CSNK1A1, ADGRL4, IFITM1, GSN, FXYD5, HLA-DMA, BMPR2, SLC25A25, BACE2, JUNB, NCOA7, PRELP, CAPZA2, HLA-B, F8, KDM6B, IVNS1ABP, ZNF503, PTGDS, LITAF, GPIHBP1, UPK1A, HNRNPF, TSPAN13, TMEM100, ETS2, ID1, ITGA10, PPIA, PPFIBP1, BAZ1A, NR2F2, DAB2, CKS2, TMEM50A, AQP3, POSTN, VAMP8, MLEC, NME2, SEMA3G, PPA1, FBLN5, MFGE8, ITLN1, IRF7, EGR1, RGS5, SMTN, CRHBP, NEBL, MFAP4, CX3CL1, PRSS23, BST2, CYP1B1, KIT, GMFG, GNG11, RND1, GEM, GPX3, C12orf75, ID3, ESM1, CDH13, EMP2, NDUFC2, RBMS3, SYNE1, KLF2, PTPRG, MYL6, TGM2, SLC2A3, PLPP3, HLA-A, CD34, LYVE1, ENPP2, TM4SF1, TMEM70, IFI44L, PON2, INHBB, LIMS1, EGFL8, UBE2K, SLC12A2, C19orf33, PIK3R3, SRPX, ARL6IP1, ANXA2, ERN1, BMP6, TMEM204, HRCT1, CNN1, SHC1, AOPEP, TPM1, CA4, CD58, TCIM, PELI1, ATP5MG, BGN, FHL3, HSP90AB1, MYL12A, TINAGL1, FEZ1, MX1, GATA6, CD300LG, PTP4A3, BTNL9, SPARCL1, TAGLN3, SNRPN, TNXB, ATP1A1, FCGRT, CALCRL, LIMA1, FILIP1L, TSPAN2, CAPN2, CALM1, IER2, SRP14, DSTN, NFKBIA, RAMP2, ARL4D, HCFC1R1, ABHD5, PLN, FEZ2, COL6A1, RCAN1, ACTA2, DUSP12, RHOB, PKIG, ELOC, EIF4EBP1, CHST1, STAB1, CSRNP1, GPX4, PLIN2, H2AZ1, RAMP3, FHL1, IL6, CARHSP1, AGT, RGS3, TMSB10, ATF4, GJA5, CD44, CRIM1, SERPINE1, MARCKSL1, CCL14, PCDH7, AP2S1, HLA-DRB5, IFI27, ITGA8, BTF3, CXCL3, CD93, PLAC9, EMP1, AIF1L, CLEC3B, CCDC85B, SOX4, LIMCH1, SOD3, ATP5F1E, RASD1, FNIP2, NOTCH3, DNASE1L3, APOE, FXYD1, CST3, MTHFD2, PTPN13, NRG1, GALNT15, ADAMTS12, MIDN, CXCL2, IRF1, ANTXR1, CD82, CHIC2, CPXM2, MAFB, ISG15, AKAP13, EFHD1, CD63, EDIL3, CDH11, JAK1, LMO2, CNN3, JAG2, MMP28, HSP90B1, GPRIN3, COL1A1, FLNA, CSRP2, S100A13, TNFRSF4, CALD1, MTDH, SH3BGRL3, TSPAN7, NOTCH4, RBBP6, ENG, LAP3, VEGFC, CYBA, TPM2, BAG3, NNMT, SYT1, JUND, MYO10, ZC3H12A, TSC22D1, DHRS3, ATP5PF, ZYX, ADGRG6, NPM1, GSTP1, CTSB, HSPG2, IFITM3, EEF1B2, ZFAND5, MGP, TFPI, ATP13A3, PLCB1, PNP, AEBP1, PDLIM3, GJA1, APLN, TUBA1C, HLA-C, COTL1, AAK1, CLEC2B, PRPH2, CD9, SDC2, ARID5A, PSMA7, PMP22, SRGN, MAFF, DOCK9, DDX5, AFAP1L1, IFNGR1, ATP2A3, PLS3, HLA-DPB1, TLE5, PAPSS2, COL6A2, HLA-F, PFN1, CSF3, SERPINH1, TNFRSF10D, ATF3, IFRD1, ITPR2, TBX1, HECW2, ADAMTS6, UGCG, PCSK5, TGFBR2, RFLNB, HYAL2, LPCAT2, TNFSF10, EFEMP1, KLF4, JCAD, LTBP1, EIF4A2, CDH5, MCTP1, FAM241A, PGRMC2, IGFBP4, LRG1, ID2, PALD1, TMEM59, MAP1B, PKM, APOD, FDPS, TIMP3, NPTN, NUDT14, EDN1, COX4I2, CD79B, TMEM120A, NRP1, MAP1LC3B2
